Source: Rummagene, which extracts columns of genes from supplementary tables. Genes are given as human symbols even where the study used another organism, and not in the table's order.

Genes (5): ESR1, IL10, IL1B, IL6, NAAA
Column: BMRI2017-9541370.nxml--Unnamed_0
Caption: in UC, although the latter association was found exclusively in patients with active disease (**Table 2**)  Correlation between transferrin levels in IBD patients and inflammatory indiceshsCRPESRWBCPLTIL-1IL-6IL-10TNF-α

Paper: PMC5684570
